Source: Rummagene, which extracts columns of genes from supplementary tables. Genes are given as human symbols even where the study used another organism, and not in the table's order.

Genes (27): ACE2, CD14, CD163, CD27, CD274, CD34, CD4, CD40, CD44, CD68, CD80, CD8A, CEACAM8, CR2, CTLA4, DDX5, FOXP3, GAPDH, GZMB, ICOS, IL7R, MME, NCAM1, PDCD1LG2, PTPRC, SMN1, TMPRSS2
Column: 41598_2022_Article_26650.nxml--Protein
Caption: Panel for RNA studies, and 41 oligo-labeled primary antibodies for protein studies (See Table **2**)  Nanostring GeoMx protein targetsS6Rb IgGKi-67CD45PD-1CD68GZMBMs IgG1GAPDHHistone H3CTLA4PD-L1FibronectinCD20CD4CD8Ms IgG2aHLA-DRCD3PanCkBeta-2-microglobulinCD11cSMACD56Cathepsin L/V/K/HTMPRSS2DDX5ACE2CD27CD80CD40CD44CD25PD-L2CD127ICOSCD14CD45ROFOXP3CD34FAP-alphaCD163CD66bCD21Syndecan-1CD10

Paper: PMC9792927
